Paper: PMC9127089 (part 2 of 2)
Gene lists read by software from the paper's tables and supplementary files (Rummagene). Names were converted to human gene symbols, whatever the organism studied; row order is not kept.

Column: Table_5.xlsx-TableS5_markers_of_each_B_cell-Unnamed_7
Caption: and acquired the differentially expressing genes of each cluster (Supplementary Figures S2H, I and **Supplementary Table S5**)  Click here for additional data file
Genes (1398): AAK1 AATF ABCB9 ABHD17A ABHD3 ABRACL ACAP2 ACBD3 ACTB ACTG1 ACTN4 ADA2 ADAM28 ADD1 ADGRE5 ADK AEBP1 AFF3 AGO2 AGPAT5 AHNAK AIF1 AIM2 AKAP13 AKNA ALB ALG13 ALG2 ALG5 ALOX5AP AMN ANAPC16 ANKRD11 ANKRD13A ANKRD28 ANKRD37 ANP32A ANXA1 ANXA2 AP2S1 APLP2 APMAP APOL6 APP APPL1 AQP3 ARAP2 AREG ARF4 ARFGAP3 ARGLU1 ARHGAP18 ARHGAP24 ARHGAP25 ARHGAP9 ARHGEF18 ARID1B ARID3A ARID4B ARID5B ARL4C ARL4D ARL6IP5 ARPC1B ARPC2 ARPC5 ARPP19 ARSA ASAH1 ASAP1 ASXL2 ATF3 ATF4 ATF5 ATF7IP ATOX1 ATP1B3 ATP2A3 ATP2B1 ATP5F1C ATP5F1E ATP5IF1 ATP5MC2 ATP5MC3 ATP6V0B ATP6V0C ATP6V1G1 ATR ATXN1 B2M B4GALT1 BACC1 BACH1 BACH2 BAG3 BANK1 BANP BASP1 BAZ1A BAZ2B BBX BCAS2 BCL10 BCL11A BCL11B BCL2 BCL2A1 BCL2L11 BCL3 BCL6 BCL7A BDP1 BHLHE40 BHLHE41 BID BIRC2 BIRC3 BLK BNIP2 BNIP3L BPTF BRD1 BRD7 BRI3 BRSK1 BST2 BTF3 BTF3L4 BTG1 BTG2 BUB3 C12orf75 C1orf162 C1orf56 C6orf62 C9orf72 C9orf78 CACYBP CALHM6 CALM1 CALM2 CALM3 CALR CALU CAMK1D CAMK2D CANX CAPG CAPN7 CASP8 CAV1 CBX4 CBX6 CCDC107 CCDC191 CCDC50 CCDC85B CCDC88A CCDC93 CCL3 CCL4 CCL4L2 CCL5 CCND2 CCNG2 CCNH CCNI CCPG1 CCR6 CCR7 CCSER2 CCT4 CCT5 CD164 CD19 CD2 CD22 CD24 CD247 CD27 CD2AP CD37 CD38 CD3D CD3E CD3G CD4 CD44 CD47 CD48 CD52 CD55 CD59 CD63 CD69 CD7 CD70 CD72 CD74 CD79A CD79B CD81 CD82 CD83 CD8A CD8B CD9 CD96 CD99 CDC25B CDC42SE1 CDCA7L CDK2AP2 CDK6 CDKN2D CDYL CEBPB CEBPD CELF2 CEMIP2 CENPC CENPM CEP135 CFL1 CFLAR CHAF1A CHCHD10 CHCHD2 CHD1 CHD9 CHIC2 CHLSN CHML CHMP1B CHORDC1 CHPF CHPT1 CHRAC1 CHST12 CHST2 CIB1 CIITA CITED2 CKAP2 CKAP4 CKLF CKS2 CLDND1 CLEC2B CLEC2D CLEC4C CLIC1 CLIC3 CLMB CLN8 CLPTM1L CMC1 CMTM6 CMTM7 CNOT2 CNOT6L COBLL1 COMMD6 COMT COPA COPG1 CORO1A CORO1C COTL1 COX4I1 COX6C COXFA4 CPEB4 CPNE5 CREB3L2 CRELD2 CREM CRIP1 CRTAM CRYBG1 CSF2RB CSK CST3 CST7 CTBP1 CTNNB1 CTSB CTSC CTSD CTSH CTSS CTSW CXCR3 CXCR4 CXXC5 CYB561A3 CYB5R3 CYBA CYBB CYFIP2 CYRIA CYRIB CYSLTR1 CYSTM1 DAAM1 DAD1 DAPP1 DBI DBNL DCK DDIT4 DDOST DDRGK1 DDX21 DDX24 DDX27 DDX3Y DDX5 DEK DERL3 DFFA DGKD DHRS7 DHX36 DIP2A DIPK2A DMXL1 DNAJB1 DNAJB4 DNAJB6 DNAJB9 DNAJC1 DNAJC3 DNMBP DOK2 DPYSL2 DR1 DSTN DUSP2 DUSP5 DYNC1I2 DYNLL1 DYNLT1 EAF2 EBF1 EDEM1 EEA1 EEF1A1 EEF1B2 EEF1G EEIG1 EFHD2 EGLN3 EGR1 EIF1B EIF2AK4 EIF4G2 EIF5 EIF5B ELF1 EMC7 EML4 EMP3 ENC1 ERGIC1 ERGIC2 ERLEC1 ERN1 ERO1B ETS1 ETV3 EVI2B EVL FABP5 FADS1 FADS3 FAM107B FAM133B FAM13A FAM177A1 FAM3C FAU FBP1 FBXO33 FBXW7 FCER1G FCER2 FCGRT FCMR FCRL1 FCRL2 FCRL3 FCRL5 FCRLA FERMT3 FGFBP2 FGL2 FGR FKBP11 FKBP2 FLNA FNBP1 FNBP4 FNDC3A FNDC3B FOS FOSB FOSL2 FOXP1 FTH1 FUS FYB1 FYN FYTTD1 G0S2 G3BP2 GAB1 GABARAP GABARAPL1 GADD45A GADD45B GAPDH GAPT GAS6 GBP4 GCC2 GDI2 GGA1 GGA2 GIMAP7 GLIPR1 GLO1 GLRX GLT8D1 GLUL GMPPB GNA13 GNA15 GNAS GNB1 GNB5 GNG2 GNG5 GNLY GOLGA8B GPATCH2L GPBP1 GPCPD1 GPR171 GPR18 GPR183 GPR65 GRB2 GRHPR GRN GSPT1 GSTP1 GUK1 GZMA GZMB GZMH GZMK GZMM H1-10 H1-2 H2AC6 H2AJ H2AX H2AZ2 H3-3A H3-3B H4C3 HAX1 HBA1 HBA2 HBB HCK HCLS1 HCST HDLBP HECTD1 HELZ HERPUD1 HERPUD2 HES4 HIF1A HIGD1A HIP1 HIPK1 HIPK2 HIVEP1 HLA-A HLA-B HLA-DMA HLA-DMB HLA-DOB HLA-DPA1 HLA-DPB1 HLA-DQA1 HLA-DQA2 HLA-DQB1 HLA-DRA HLA-DRB1 HLA-DRB5 HLA-E HLA-F HM13 HMCES HMGB1 HMGB2 HMGN1 HMGN2 HMGN3 HNRNPA1 HNRNPA2B1 HNRNPA3 HNRNPD HNRNPDL HNRNPH1 HNRNPK HNRNPR HNRNPU HNRNPUL1 HOPX HRK HSD17B8 HSH2D HSP90AA1 HSP90AB1 HSP90B1 HSPA1A HSPA1B HSPA4 HSPA5 HSPA6 HSPA8 HSPB1 HSPE1 HSPH1 HVCN1 ICAM2 ICE2 ICOSLG ID2 ID3 IDH3A IDI1 IER2 IER5 IFI30 IFIT2 IFITM1 IFITM2 IFNAR2 IFNG IFNGR1 IFRD1 IFT57 IGF2R IGFBP4 IGFLR1 IKZF1 IKZF2 IL16 IL21R IL2RB IL2RG IL32 IL3RA IL4R IL6 IL7R ING3 INPP4A IQGAP1 IQGAP2 IQSEC1 IRAG2 IRF1 IRF2BP2 IRF4 IRF7 IRF8 IRS2 ISCA1 ISG20 ITGA4 ITGA6 ITGAE ITGAL ITGB1 ITGB2 ITM2A ITM2B ITM2C ITPR1 IVNS1ABP JAK1 JAML JCHAIN JMJD6 JMY JOSD1 JSRP1 JUN JUNB JUND JUP KAT6B KDELR1 KDELR2 KDM4B KDM6B KIAA0040 KIF5B KIN KLF10 KLF2 KLF3 KLF6 KLHDC4 KLHL24 KLHL6 KLRB1 KLRC3 KLRD1 KLRK1 KMT2E KPNA2 KRTCAP2 KYNU LAIR1 LAMTOR5 LAP3 LAPTM5 LAT2 LBH LBR LCK LCP1 LDHA LDHB LDLR LDLRAD4 LEPROTL1 LFNG LGALS1 LGALS3 LGALS9 LIG4 LILRA4 LILRB4 LIMD2 LIME1 LITAF LMAN1 LMAN2 LMF1 LMNA LMNB1 LPIN1 LPP LRPAP1 LRRC26 LRRC59 LRRC75A LRRFIP1 LSM1 LSP1 LTB LY86 LY9 LYAR LYN MACF1 MACROD2 MACROH2A1 MAF MAGOH MALT1 MAN1A1 MANBA MANEA MANF MAP1A MAP1LC3B MAP2K3 MAP3K8 MAPKAPK2 MAPRE2 MARCKS MBD2 MBNL1 MBNL2 MBP MCL1 MCTP2 MDFIC MDM4 MED30 MEF2A MEF2C MEI1 MESD METRNL MGAT1 MGAT2 MGAT4A MGAT5 MIDN MIER1 MIS18BP1 MKNK2 MLEC MLLT6 MNAT1 MOB3A MPEG1 MRPL18 MRPS6 MS4A1 MS4A6A MSI2 MSL2 MT-ATP6 MT-ND2 MT-ND4L MT-ND5 MT-ND6 MT2A MTFP1 MTMR6 MTPN MTSS1 MX1 MX2 MXD1 MYADM MYBL1 MYBL2 MYC MYDGF MYH9 MYL12A MYL12B MYL6 MYO1C MZB1 N4BP2 N4BP2L1 NACA NANS NAP1L1 NARF NARS1 NCF1 NCOR2 NDRG1 NDUFA7 NDUFC2 NDUFS6 NEIL1 NEK8 NFE2L2 NFKBID NFKBIZ NGLY1 NIBAN3 NIN NINJ1 NKAP NKG7 NONO NOP53 NOP58 NOPCHAP1 NPC2 NPM1 NR3C1 NR4A1 NR4A2 NR4A3 NRARP NRDC NSD3 NSMCE3 NUCB2 NUCLEOLIN NUGGC NXPE3 OAZ1 ODC1 OGT OPN3 OPTN ORAI2 OSBPL10 OSER1 OST4 OSTC OTUD1 OTULINL P2RX5 P2RY10 P2RY14 P4HB PABPC1 PABPC4 PAFAH1B2 PAG1 PAIP2 PAK2 PAPOLA PARD6A PARK7 PARP1 PARP8 PARVB PAX5 PAXX PBRM1 PBX2 PBXIP1 PCDH9 PCGF5 PCNX4 PDCD4 PDCL3 PDE4A PDE4B PDE4D PDIA4 PDIA6 PDK1 PDLIM1 PDS5A PDXK PEG10 PELI1 PERP PFDN5 PFKFB3 PFN1 PGLS PGM3 PHACTR1 PHACTR2 PHB1 PHF10 PHF14 PHF20 PHF20L1 PHLDA1 PHPT1 PIK3AP1 PIK3IP1 PIK3R1 PIKFYVE PIM1 PIM2 PIP4K2A PIP5K1B PITPNC1 PKIG PLAAT3 PLAAT4 PLAC8 PLAUR PLCG2 PLD4 PLEK PLEKHA2 PLEKHG1 PLEKHO1 PLP2 PLPP5 PMEPA1 PMM2 PNN PNRC1 POLB POLR1D POLR1F POLR2K POMP POU2F2 PPIB PPM1K PPP1CB PPP1CC PPP1R12A PPP1R14A PPP1R14B PPP1R18 PPP1R2 PPP2R5C PRCP PRDM1 PRDM2 PRDM4 PRDX2 PRDX4 PRF1 PRKAR1A PRKCB PRKCH PRMT9 PRR7 PSAP PSMA7 PSME1 PSME2 PTCRA PTEN PTGDS PTGER4 PTGES3 PTMA PTMS PTPN1 PTPN22 PTPN4 PTPN6 PTPRC PTPRE PTPRJ PWWP2B PYHIN1 QPCT R3HDM4 RAB11A RAB11FIP1 RAB30 RAB8B RAB9A RABAC1 RAC2 RACK1 RALA RALGAPA1 RALGPS2 RANBP2 RAP1GDS1 RAP2B RAPGEF5 RARA RASA2 RASGEF1B RASGRP1 RASGRP2 RASSF6 RB1 RBBP7 RBBP8 RBL2 RBM23 RBM38 RBM6 RCN2 RCSD1 REEP5 REL RELL1 RERE RGCC RGS1 RGS2 RHOB RHOC RHOH RILPL2 RIOK1 RIPOR2 RNASE6 RNASEK RNASET2 RNF11 RNF115 RNF125 RNF130 RNF138 RNF139 RNF144B RNF149 RNF19A RNF213 RNF5 RNGTT RNMT RORA RPA3 RPAIN RPGR RPL10 RPL10A RPL11 RPL12 RPL13 RPL13A RPL14 RPL15 RPL17 RPL18 RPL18A RPL19 RPL21 RPL22 RPL23 RPL23A RPL24 RPL26 RPL27 RPL27A RPL28 RPL29 RPL3 RPL30 RPL31 RPL32 RPL34 RPL35 RPL35A RPL36 RPL36A RPL37 RPL37A RPL38 RPL39 RPL4 RPL41 RPL5 RPL7A RPL8 RPL9 RPLP1 RPLP2 RPN1 RPN2 RPS10 RPS11 RPS12 RPS13 RPS14 RPS15 RPS15A RPS16 RPS18 RPS19 RPS2 RPS20 RPS21 RPS23 RPS24 RPS25 RPS26 RPS27 RPS27A RPS28 RPS29 RPS3 RPS3A RPS4X RPS4Y1 RPS5 RPS6 RPS7 RPS8 RPS9 RPSA RRAD RRBP1 RRM2B RSL24D1 RSRP1 RUBCN RUBCNL RUNX3 RYBP S100A10 S100A11 S100A4 S100A6 SAMD3 SAMHD1 SAMSN1 SARAF SAT1 SATB1 SC5D SCAMP5 SCIMP SCPEP1 SCT SDC1 SDE2 SDF2L1 SDF4 SEC11C SEC24A SEC24D SEC61A1 SEC61B SEC61G SEL1L SEL1L3 SELENOH SELENOK SELENOM SELENOS SELL SELPLG SEM1 SEMA7A SEPTIN6 SEPTIN7 SERF2 SERP1 SERPINF1 SET SF1 SF3B5 SFT2D2 SGK1 SH2B3 SH2D1A SH2D2A SH3BGRL SH3BGRL3 SH3BP5 SHISA5 SIAH2 SIDT1 SIL1 SINHCAF SIPA1 SIT1 SKAP1 SKAP2 SKIL SKP1 SLA SLAMF1 SLAMF7 SLC15A4 SLC1A5 SLC20A1 SLC25A28 SLC25A5 SLC2A3 SLC35A3 SLC35E1 SLC38A1 SLC38A10 SLC3A2 SLC44A1 SLC5A3 SLC7A5 SMAD2 SMAD3 SMAP2 SMC6 SMIM14 SMPD3 SNN SNRK SNRNP200 SNX2 SNX29 SNX3 SNX5 SNX9 SOCS3 SOCS4 SOD1 SOD2 SOX4 SP110 SP140 SP140L SPAG4 SPART SPATS2 SPCS1 SPCS2 SPCS3 SPIB SPN SPOCK2 SPON2 SPRING1 SPTBN1 SRGN SRM SRP14 SRP9 SRSF11 SRSF3 SRSF7 SRSF9 SSBP2 SSBP4 SSPN SSR2 SSR3 SSR4 ST3GAL2 ST6GALNAC4 ST8SIA4 STAG2 STAT1 STAT2 STAT4 STIP1 STK10 STK17A STK17B STMN1 STRBP STT3B STX11 STX16 STX7 STXBP2 SUB1 SUGT1 SUSD6 SWAP70 SYAP1 SYF2 SYK SYNE1 SYNE2 SYNGR2 SYNRG SYTL3 TACC1 TAF1D TAGLN2 TAMALIN TAPT1 TBC1D1 TBC1D10C TCEA1 TCF25 TCF4 TCL1A TCP1 TCP11L2 TENT4B TENT5C TERF1 TERF2IP TGFBI TGFBR1 TGFBR2 TGIF1 THEMIS2 TIGAR TIMM8B TIMP1 TKT TLE1 TLE4 TLE5 TLN1 TM9SF1 TM9SF2 TM9SF3 TMA7 TMBIM6 TMCO1 TMED10 TMED2 TMED9 TMEM107 TMEM123 TMEM131L TMEM141 TMEM154 TMEM156 TMEM243 TMEM258 TMEM59 TMF1 TMSB10 TMSB4X TNFAIP3 TNFAIP8 TNFRSF13B TNFRSF13C TNFRSF17 TNFRSF18 TNFRSF1B TNFRSF4 TNFSF14 TNIP2 TOB1 TOMM7 TOP2B TP53I13 TPM2 TPM3 TPM4 TPT1 TRA2A TRABD TRAF4 TRAM1 TRIB1 TRIM38 TSPAN13 TSPAN3 TSPYL2 TSTD1 TTC3 TTN TUBA1A TUBA1B TUBA4A TUBB2A TUBB4B TUBB6 TXN TXNDC11 TXNDC15 TXNDC5 TXNIP TYMP TYROBP UBA52 UBAC2 UBC UBE2B UBE2D3 UBE2H UBE2I UBE2J1 UBE2N UBE2S UCP2 UFL1 UGCG UHMK1 UNC93B1 UPP1 UQCR11 UQCRQ USP12 USP34 USP36 USP8 UTRN VAMP8 VASP VDAC3 VIM VOPP1 VPREB3 VPS37B WARS1 WASF2 WDFY2 WDR1 WDR74 WEE1 WSB1 XBP1 XCL2 XRN1 YBX3 YPEL5 YWHAH YWHAZ ZBP1 ZBTB10 ZBTB16 ZBTB18 ZBTB20 ZBTB21 ZBTB38 ZC3H13 ZC3H15 ZC3HAV1 ZCCHC7 ZDBF2 ZEB2 ZFAND2A ZFP36 ZFP36L1 ZFP36L2 ZMAT3 ZNF141 ZNF207 ZNF275 ZNF331 ZNF608 ZNF706 ZNF891
